Paper: PMC9138999
Source: Rummagene, which extracts columns of genes from supplementary tables. Genes are given as human symbols even where the study used another organism, and not in the table's order.

Column: brainsci-12-00589.nxml--Gene_Symbol
Caption: docking score was between −6.1 kcal/mol and −8.3 kcal/mol (Figure 5, Figure S1 and **Table 5**)  Docking scores of four components with multiple receptor proteinsAcevaltrateESR1SRCAKT1MAPK8EGFRMMP9
Genes (17): ACE, AKT1, ALB, AR, CASP3, EGFR, ESR1, HSP90AA1, IGF1, IL2, MAPK14, MAPK8, MMP9, NOS3, PPARG, SOD2, SRC

Column: brainsci-12-00589.nxml--Protein
Caption: docking score was between −6.1 kcal/mol and −8.3 kcal/mol (Figure 5, Figure S1 and **Table 5**)  Docking scores of four components with multiple receptor proteinsAcevaltrateESR1SRCAKT1MAPK8EGFRMMP9
Genes (6): AKT1, EGFR, ESR1, MAPK8, MMP9, SRC
